Paper: PMC8581049
Source: Rummagene, which extracts columns of genes from supplementary tables. Genes are given as human symbols even where the study used another organism, and not in the table's order.

Column: 41598_2021_Article_1123.nxml--FLAG-1
Caption: ASK**1**  List of the ASK1-interacting candidatesALDH1L1ATAD3AATAD3BATAD3CCAND1CDC37CHPF2CHTOPCUL3DECR2FBXW11HDAC6JPH1KCNAB2MAP3K15MAP3K6NACC1PRKAA1PRKAA2PRKAB1PRKAG1SGPL1SLC25A10VAPB
Genes (30): ARRB2, ATAD3A, BCAP31, CDC37, EIF4B, HADHA, HADHB, HSD17B12, IKBIP, LRRC59, MOGS, PGAM5, PHB2, PRMT5, PSMD3, RPL23, SGPL1, SKP1, SLC25A1, SNRPD3, TECR, TXN, VAPA, VAPB, YWHAB, YWHAE, YWHAG, YWHAH, YWHAQ, YWHAZ

Column: 41598_2021_Article_1123.nxml--FLAG-2
Caption: ASK**1**  List of the ASK1-interacting candidatesALDH1L1ATAD3AATAD3BATAD3CCAND1CDC37CHPF2CHTOPCUL3DECR2FBXW11HDAC6JPH1KCNAB2MAP3K15MAP3K6NACC1PRKAA1PRKAA2PRKAB1PRKAG1SGPL1SLC25A10VAPB
Genes (24): ALDH1L1, ATAD3A, ATAD3B, ATAD3C, CAND1, CDC37, CHPF2, CHTOP, CUL3, DECR2, FBXW11, HDAC6, JPH1, KCNAB2, MAP3K15, MAP3K6, NACC1, PRKAA1, PRKAA2, PRKAB1, PRKAG1, SGPL1, SLC25A10, VAPB
